Paper: PMC6072146
Source: Rummagene, which extracts columns of genes from supplementary tables. Genes are given as human symbols even where the study used another organism, and not in the table's order.

Column: mmr-18-02-1323.nxml--Unnamed_0
Caption: in triplicate. Primer sequences for the targeting of the selected genes are presented in **Table I**  DNA primer sequencesPrimer nameCD24CD44CD90CD133SOX2ABCG2OCT4NanogGAPDH
Genes (8): ABCG2, CD24, CD44, GAPDH, POU5F1, PROM1, SOX2, THY1
